Paper: PMC9875636 (part 1 of 2)
Gene lists read by software from the paper's tables and supplementary files (Rummagene). Names were converted to human gene symbols, whatever the organism studied; row order is not kept.

Column: CNR2-6-e1685-s002.xlsx-Table_S5-Unnamed_3
Caption: The list of samples that were analyzed after excluding outliers is provided in Table **S1**  TABLE S1 List of samples included in datasets TABLE S2. Differentially expressed miRNAs in Tumor versus Control TABLE S3. Differentially expressed miRNAs in FLC versus Control TABLE S4. Differentially expressed miRNAs in BG versus Control TABLE S5. Differentially expressed mRNAs in Tumor versus Control TABLE S6. Top‐ranked mRNA targets, Tumor versus Control TABLE S7. Top‐ranked mRNA targets, FLC versus Control TABLE S8. Differentially expressed mRNAs in BG versus Control TABLE S9. Top‐ranked mRNA targets, BG versus Control  Click here for additional data file
Genes (2007): CUL1, ZNF397, PFDN2, TRAPPC6B, XRN2, TCP1, PLK3, WASL, ACAP2, BANF1, SH3PXD2B, ZFAND2B, ZDHHC17, YWHAZ, NPTN, TMEM87A, MICAL1, RC3H2, POLR1D, TBL1XR1, TMPRSS6, VPS54, MPDZ, DUSP22, NRBP1, TGFBR2, DNAJC8, YPEL5, ADD3, WDR5, PDCD10, WDR44, EXOC3L4, NF1, GOLGB1, TVP23B, AOC3, GDI2, MMP19, CISD1, HBA2, KDM5A, HDLBP, NOAZFP, SEC24B, CAMTA1, PRPF40A, FGFR1OP2, RAB7A, DCUN1D4, EPN1, CBX3, USP16, UGT2B10, ACTR1B, MCMBP, PTGR1, HIF1A, OSTM1, PAK4, FAM177A1, HSBP1, TMEM47, POLR3C, RPS27L, MAP4K5, TSPAN14, SLC22A7, TGFB3, DMTF1, TIMP3, SERINC1, HLA-B, DENND4A, ANKRD44, ERGIC3, ZC3H7A, NID1, SMG1, AFF4, TAX1BP1, ASH1L, SLC20A2, SLC30A5, LGMN, RBP1, CEP170, SUZ12, UROD, SMAD4, AIDA, SDAD1, SDF2, AP2B1, LTA4H, HEATR1, TMEM14C, RALB, UTP14A, NDUFA12, EEA1, CHCHD2, MAP4K3, DARS1, AEBP1, TMBIM6, PMPCB, SLFN5, AEN, RAB21, SMNDC1, ATP5MK, PPP1CC, AKT1, DDX18, KIFAP3, RANBP9, GPX2, TSNAX, HIVEP2, DDX47, NUPR1, MOB4, ZFC3H1, ARL15, SLC25A51, FMO3, HNRNPU, SULT1A1, MT1G, APIP, PET100, HAPSTR1, CSDE1, PTPRA, SLC35A1, TMEM184C, HOOK3, FRG1, HNRNPA2B1, DDX27, ZNF791, BECN1, SREBF1, USP24, LRIG2, POLR2B, EDC3, PLAAT3, C1GALT1C1, CPNE3, H1-0, TXLNG, PSME4, WDFY1, FCER1G, DIDO1, USP10, RNF181, MED1, PPP4R3B, SLC26A1, CRYZL1, PGM2, MYO7A, SOCS6, RBPMS, SEC31A, MBD2, HNRNPA1, JAG1, SAP18, HJV, TMEM87B, C5orf15, WASHC4, TRAPPC8, KHDC4, DDX6, UGGT2, ATP6AP1, VPS39, SIAH1, POLR2K, EIF2B1, ANKRD36C, LEPROT, ARHGAP5, ABHD3, SPTLC1, U2AF1, ALAD, RBM17, COMT, WDR75, TRIB2, RSL24D1, SRFBP1, SASH1, EIF3K, RAP1B, CHORDC1, DNAJC7, TARS1, HSPE1, LIPG, NPAT, FIS1, PHF3, PROC, ZNF121, WDR43, CEMIP2, MRPS6, PIPOX, PRKAR1A, MED28, DCTN4, SLC25A10, SSNA1, SP1, TSR1, SNRNP40, ARRDC4, MT1H, TADA3, SHLD2, DNAJA2, SLC71A1, ZC3H15, APOLD1, EIF6, UBE2J1, TCEA3, MZT2B, CPSF6, RFNG, NUDCD1, MAPK6, PLEKHG2, ERV3-1, MAP3K13, ASAP1, SEH1L, BMPR2, CTDSPL2, SLC38A2, ZNF235, DUSP11, LEPROTL1, MAK16, PPP1R18, RPL34, SS18, PKDCC, FLT1, TNIP1, SNTA1, TMUB1, HSPA8, HNRNPM, C2, HAT1, SMC5, ASPDH, RGPD5, ETF1, MICU2, GLMP, NDUFA2, LHFPL6, WBP4, SLC2A10, WTAP, C11orf58, CCL21, C8B, ANG, LUM, MALSU1, PHAX, DUSP5, NFIB, ATP6V1D, DNAJC9, SLC25A22, NUP160, CRK, ROCK1, ARIH1, DHX15, MRPS14, KIDINS220, ARF4, EPB41L2, SRSF2, RAB6A, OTUD4, EFNB2, NIPSNAP1, ISCA1, PIK3CA, SSBP1, OCEL1, QPRT, FAM91A1, ESAM, THBS2, CYP2D6, IL1R1, NR2F6, APP, LDHD, AGFG1, SETD2, FGGY, SF3B1, TXNIP, HIPK2, INPP1, NPM1, NBEAL1, FBXO17, GNAI3, CEP120, PRKCI, CPEB4, GNS, ZNF207, RBX1, CCN2, H3C2, NDUFA8, WBP2, PPP2R2A, RDH16, MRPL53, URI1, CD46, FASN, LPA, RBCK1, GTF3C1, TRIB3, C18orf32, LUC7L, EGLN1, CALD1, SURF4, ARF3, SHFL, SNX6, PECAM1, RCN2, SH3RF1, S100A13, SELENOM, NDUFA6, MGLL, SYNE4, HERC4, STRN3, DNAJB4, ZNF460, RGS1, GATD3, RPS3A, ODR4, NAP1L1, COL6A3, CYGB, SUPT4H1, RSL1D1, NSMCE1, AQR, FBLN1, CYTH3, TUBA1A, EMC7, MDH1, C2orf72, CTNNAL1, NDUFS4, C11orf98, PRXL2C, NLK, RBM3, RB1CC1, RBIS, LSM6, CNIH1, SMARCE1, MMADHC, ATF6, RAB3GAP1, RPL38, BOK, SHOC2, HNRNPK, NOP10, GIMAP8, NPC1, PSMA2, MINK1, RECQL, MIS18BP1, RRAGA, SUCLA2, ADAMTS9, RPL3, CUL5, PSMD8, YIPF4, TFPI, MAP3K5, SIAE, PPP1R12A, CCM2, UBE2D3, TM4SF1, CCT6A, ARAP3, NAA15, PUM1, CCDC50, CYP27A1, ZNF644, MORF4L2, PPIL4, PAPOLA, VCL, ANPEP, TXNDC9, ZNF506, EMILIN1, CYBA, SLC25A32, BACH1, C3orf38, STARD3NL, LSS, ZMPSTE24, TENT2, PDLIM1, TAF7, PPDPF, NOLC1, ACKR3, EIF1, DICER1, NRBF2, GRSF1, ATP5MF, ZNF852, LSM3, SERPINB1, IKBKB, TMEM147, ETV6, BORCS7, FXYD1, COPS4, MASP1, RICTOR, DHX9, MBD3, CAP1, TMEM50B, CCT2, LRRC32, TPM4, HTATSF1, ATP1A1, METRNL, DAB2, MYL6, MRPS18C, RRAGC, DDX21, HLA-DRA, AKIRIN1, SLC25A3, IST1, FBN1, GMFB, PGM1, TNFRSF21, EPC2, CHMP2A, ZNF595, NKIRAS1, LY6E, PTPN2, CFH, TUG1, LRRFIP1, UACA, DOCK9, PHF5A, NIPSNAP2, TMEM165, APEX1, IFT20, PHF1, OTULIN, GLRX, RARS1, EIF1B, CALU, ZNF586, CTNNA1, KCTD9, U2SURP, NOMO2, H4C11, SEC62, OSBPL11, MYO1D, NDUFB6, EPHX1, HLA-DQA2, SEC24A, PRSS8, AUH, CCT3, RPF1, IRGQ, CCDC80, SEMA4G, SP100, HLA-F, SLK, ZNF513, WRN, ALG8, ETS1, TMEM167A, RAB8B, H2AZ2, CYB5R4, PSMC2, NDUFB3, ITFG1, COL4A2, VEGFA, SH3GLB1, TANK, PRELID3B, NR2F1, CLIC4, DLST, VEZF1, TCEAL9, OSGIN1, CRYBG3, ACTA2, BIRC6, SERPINF2, OGFR, PPP4R2, SSR1, PSENEN, CDC42SE1, ATP5F1D, PANX1, MRPS10, SEC14L4, RELL1, SCAF8, FNTA, KRTCAP2, FAM114A1, HSD17B10, TAGLN, TRIM33, SEC23IP, UBXN6, RPL19, EMC4, UBA6, RPL41, EIF2S1, THOC2, UBP1, PCSK6, AURKAIP1, MED14, NIFK, MGRN1, TPM3, FBXW11, MRPS30, ATP6V1G1, SFT2D2, THBS1, HSPA4, PIGR, MGMT, ATP5F1A, UBE2B, PRDX1, CDC34, CIPC, RAB2A, MYH10, CIAPIN1, HABP2, C19orf53, SNW1, IFNGR2, ICE1, NCSTN, AHCTF1, KCTD12, CAND1, CEBPZ, ERLEC1, MOSMO, RPAP2, ADNP, HLA-A, ASCC2, SSBP3, UTP6, GRPEL2, SGCE, ETFA, ANKIB1, SFT2D1, LRG1, MSH6, PTPN12, FMNL2, CYTH2, BABAM2, ABHD13, ROCK2, COPS2, PPP6R3, LSM1, GOLT1A, TRMT13, CCZ1, EBP, PCM1, COL3A1, STX12, ANO6, MRPS17, PIAS1, H2BC17, GTF2F2, WASF2, GLG1, EPS8, KPNA2, MRPS21, ELF1, MBNL2, MORC3, PPM1B, MEX3C, KPNA3, PARK7, SMC3, SNRPA1, ZNF451, SAE1, RP2, ETFRF1, TXN, INTS8, ANXA9, TSG101, WASHC5, RASA1, UBLCP1, CTSC, RAB10, AGMAT, IVNS1ABP, EDNRB, HNRNPF, SRP14, ARL6IP5, CDC42SE2, OS9, ARL1, LANCL1, COL6A2, STEAP3, CASD1, ATF7, PSMA1, AKR1C4, TTC17, LAMP2, HNRNPD, RAB43, PIK3CB, CTSA, PTK2, SUPT6H, NACA, LAPTM4B, NDUFA9, H4C14, PSMA4, UTP11, KRT8, TPM2, CD74, COPS5, CDC40, UBR5, SOCS2, PINK1, SDCCAG8, NDUFA1, DSTN, DEXI, YTHDF2, BCCIP, EIF3J, VGLL4, PEAK1, DDX46, SPARCL1, ARHGAP18, RGCC, ATXN10, ATP2B1, ACTR3, PEAR1, RNF145, RSU1, DYNLRB1, FZD4, ADAM19, RBM22, FUBP1, TBK1, GNAS, MFAP1, CHST15, HBP1, CDK2, MON2, SLC22A1, TMEM176B, PAIP1, MIB1, YY1, VPS13C, FAM20C, CCDC6, SHMT2, MYSM1, PTCD3, EIF3H, ADAM17, PSMD6, EIF3I, JAK1, G3BP2, PPWD1, NOP58, AKAP11, C4A, FN1, STC1, CAPN5, PDCD6, TNKS2, DDX10, NUP54, NRIP1, SEL1L3, APOF, TMA16, ANXA11, GPNMB, RAB27A, CERT1, SFXN3, COX6C, MANBA, NFKB1, KAT8, TARDBP, ACP2, FBXO34, PAN3, SAV1, RPS27A, DAD1, ATP6V1C1, CAPN7, ATP6V0E2, SYNCRIP, PLVAP, ACACB, GNG10, SLAIN2, LYNX1, ATP11B, NOL10, USP53, GPD1, DCAF12, KDM1A, ZEB2, ZFYVE16, LLPH, SRSF6, CLK4, CD9, C6orf62, ZNF564, ADGRA2, VIM, NES, IPO7, ABCE1, FAM204A, PIN4, NDUFB4, GOLT1B, ZNF24, ABCG1, SLC37A4, CCNL2, TTC3, RPL14, HLA-DPB1, DLD, PRPF39, PLK2, OSMR, ECHDC1, CCNG1, CUL4B, MRPL13, H4C3, MRPL1, RAB3GAP2, COPS3, ZNF264, DNAAF9, SLC2A4RG, VASH1, ECD, COL4A1, PSIP1, SAR1B, DYRK1A, LRCH1, FTCD, PRKD3, CHMP7, HYAL1, PHF10, ZNF706, NADK, SLC25A1, MRPL50, BZW1, BNIP2, CD59, UBL5, ZRANB1, CFAP36, LAMA2, ARHGAP31, NAPG, PTS, ASCC3, TIMM23, ACSL1, ALDH1L1, S100A6, BLVRA, B2M, BUD31, MTERF4, TMX1, PSMD4, BOD1, CDK10, FGFR3, CDK17, CCNH, NEK7, LLGL2, FILIP1L, CHD1, BCL7B, MGAT4B, PJA2, STX7, USP34, CPLANE1, ZBTB11, CNOT1, ARHGAP15, SLC25A42, EIF4EBP2, PAIP2, DTWD1, PURB, GOPC, SNAP23, USP9X, SCFD1, RAD23B, AP5M1, COPS9, NQO2, CRYL1, TAF13, ZDHHC7, CYFIP1, GNE, WDR82, GTF3A, SPARC, SNX30, KPNA1, CD63, ZZZ3, MIOS, KANK2, BTAF1, KPNA4, ZNF354B, RHBDF2, LAPTM4A, FPGS, PALM2AKAP2, TAF12, DUSP23, EPG5, MEF2A, BLTP3B, VPS29, SAMD8, MBD4, MAP2K4, EFEMP1, TRIM22, REEP3, FRYL, SF3B6, COA5, CXCR4, PKIG, CMC1, CCDC47, TPD52L2, HNMT, CXCL9, CNOT7, CREG1, HYCC1, MATR3, MYO1B, POLR2E, MRPS9, PNRC2, HSPB6, UBTD2, ATF5, SH3RF2, ACAA1, ITGA1, DNAJA1, HACD3, SACM1L, MAGOH, ZC3HAV1, IK, GCHFR, PPIL2, B3GALNT2, PARVA, NFE2L2, HSPBAP1, CAPRIN1, RBAK, DENND6A, GALNT1, ATRX, AGO2, FOXO1, LCAT, TACC1, F2RL3, API5, WDFY3, SNX1, DDX3X, EMP1, TIPRL, NCKAP1, INHBE, TXNDC12, UQCRH, GTPBP4, KATNBL1, PICALM, TPT1, RLF, TMEM37, UBALD1, KLF3, SURF1, PPA2, FMR1, NID2, PDXP, GNA13, YBX3, COPB2, PDHB, SERPINB9, VWF, DEMA1, NME1, CDO1, GBP4, GPN3, VCAN, GM2A, ZSWIM6, CLIC1, UBA2, WBP1, TDP2, PPIA, PPP1R1A, BMI1, ILF2, ITPKB, CTNNBL1, RBBP7, PRKCH, ATR, GTF2E2, BCL3, SNRPE, ASXL2, SLC45A3, PTPN9, CETN2, CLTC, RIMOC1, GLYCTK, BBS2, N4BP2L2, UBE2A, TOPBP1, CTSO, ANXA1, DOP1A, FLNA, FHIP2A, PPP2R5C, ITM2B, TMEM126B, RNF34, TTC21B, CPNE8, NIP7, GMPS, RNF169, MRTFB, TMEM43, EDF1, ATP6V1E1, UBE2D2, ZNF44, MAP1B, CDC42, ESYT2, MYLK, COPS8, SNX2, EPHX2, CCT4, UBE2I, CEBPA, LMBRD1, RUSF1, ANKRD10, HNRNPC, SYT17, GBA3, IDS, ALDH4A1, UBR1, LAMC1, SLC71A2, UBD, ATAD1, AMD1, CCNK, PHLDB1, COX7A2, WDR3, ERBIN, ATP5PF, IPO8, MOGAT2, GOLGA7, FADS2, ACADS, SAMHD1, RUVBL1, RBP5, IMPA2, PDE8A, MMP2, MED13, NUP50, SMURF2, UBE3A, FKBP8, AK6, ZNF12, PALLD, DHX40, RBM39, SCLT1, RIPK1, TMUB2, CHCHD3, CENPX, ARFGAP3, MRPL15, MLH3, NUP153, FSTL1, STARD5, ZBTB10, VPS35, PSPC1, CLDND1, STAT4, FBLN5, VAPA, UGCG, MDM2, ZBED6, FGD6, PCK2, KLHL9, TMX3, FEM1B, STK24, ZBTB44, CSNK2A1, PNKD, APPL1, SEC61G, ARFGEF1, LRRC40, PGRMC2, MSL2, DDX1, SRGN, SDCBP, PRODH2, CTSB, SPTAN1, PTMA, TMSB10, TMEM65, CASP4, TNPO1, AGPAT2, ZNF146, TAS2R30, NOTCH3, DYNLL2, CD164, YWHAE, BAG5, DCN, CSRNP1, NR1H3, RNASEK, TAGLN2, NHLRC2, FAH, WDR33, VCAM1, TYW3, COPA, HECA, JAK2, SCARB1, BRWD1, TPM1, GTF3C6, GAB2, ARHGEF17, STAT1, SRSF11, PRKDC, STXBP3, WSB1, ATIC, SRSF3, CDS2, PITHD1, CDC73, SNRPD3, SYF2, LYAR, PCBP2, P4HA1, SOS1, PCMTD1, MRPL36, DDX52, ANXA2, CREBRF, COX6B1, TRNT1, EPM2AIP1, PDE4B, SGMS2, TOP2B, RAB5A, MGST3, KRCC1, DUSP14, CCSER2, CHIC2, GPRIN3, RTRAF, MYOF, SGK2, GLS, SLC18B1, GLRX3, EXOSC9, DCXR, IFI16, IL32, NONO, CHMP4B, SLC25A20, AP3S1, SLCO2B1, PIK3IP1, ASNSD1, SMU1, RRN3, C8orf76, GADD45G, MAPRE1, BLZF1, GABRE, MTSS1, PHGDH, DCUN1D1, ENOPH1, PITPNM2, SERPINF1, CLPTM1L, PPTC7, ZC3H11A, MCAM, SMAD2, ZNF91, ERP44, NARS1, CTTNBP2NL, MYL12B, CD93, UFC1, ANKRD13C, RFX5, HMGN3, ARID4B, MBTD1, GTF2B, EIF4B, ASGR2, DUSP12, USP3, SMARCA5, INTS6, EXOC8, COL5A1, VPS36, YWHAB, SULT1A2, UBE4A, HPS3, MMP14, FNBP4, MLKL, MAP3K7, POLR2M, HNRNPA3, SLIRP, TAF2, PTP4A2, CSTF2T, HLA-DMA, ARL14EP, ZGPAT, WDR41, GEM, KRR1, PPID, AHI1, MAP3K8, ITSN1, FBXW2, KRAS, MARK3, PDS5B, WDR11, NDUFS5, STAM2, CAMK1, NHERF2, VAMP3, PRRC1, LSM7, QSOX1, CGGBP1, CBS, ORMDL1, SYNJ2, FGL2, SMARCD2, RAD21, STX8, FCHO2, PLSCR1, DPY30, DYNLT3, BNIP3L, LITAF, CLK1, ITM2C, MAST2, EMC10, NDFIP1, CES1, ARHGAP10, UBA3, NSA2, STYX, MAT2B, IFNGR1, MARCKSL1, PRCP, ZFAND6, PAK1IP1, ECHDC2, PPFIA1, CCNC, PSMC6, DR1, LYST, GIT1, H2AC14, CD302, DUSP6, CAVIN2, PIBF1, ESCO1, CPSF2, TMEM50A, SGK1, PTAR1, PLEKHA3, SSH1, ACSM5, CES3, MFN1, INTS13, PLPP1, ZNG1E, TAF1D, TOP1, MED4, CCZ1B, TASOR, TAOK1, ARL8B, RAN, NR2C2, TGFBI, FHIP1B, ZBTB40, H2AC11, SLC39A5, YWHAQ, SPTLC2, VDAC3, TRAK2, ACTR2, REPIN1, SRPX2, CHCHD10, RPS15, MCRIP2, C1QBP, SON, KTN1, MTMR6, SNRNP25, STK17A, SMIM20, MED17, ZBTB4, F2R, UQCRB, MYO9A, GTF2H1, RBMX, CUL4A, EEIG1, ECI1, CEP95, ZNF776, LRPPRC, C14orf119, PNISR, DNTTIP2, ACBD3, BMP2K, SEC22B, NIBAN2, MRPL33, ZNF770, SMAD5, CACUL1, CCT5, ATG3, TGM2, SLC44A2, SERINC3, SNRPB, EXOC1, ZMYND11, CPN1, MPHOSPH6, CRISPLD2, STAG2, DECR2, BDH1, LBR, SESN3, KHK, PHF20L1, PFDN1, SEM1, B3GNT2, DGAT2, FKBP9, TMEM69, ATP5MJ, MRPS5, KBTBD2, DDX50, MMP24OS, IGBP1, CCT8, NDUFB1, SESTD1, PPP1CB, GNL3, STARD10, PM20D2, PCNX1, H2AZ1, HPRT1, RAMAC, IGFBP7, COX5A, HEYL, SRP9, RGS2, TCP11L2, TOR1A, CCDC102B, TEX10, NDUFA7, CHURC1, PURA, STK38L, PLXDC2, SIRT1, KLF7, LTBP2, MOB1A, TRMT112, SMCHD1, FTO, PAPSS2, ECM1, TTC14, ARAF, AKR1D1, ZNF655, HEG1, AKNA, SECISBP2L, MOB3C, CTSK, SCAF11, RNF13, POMP, CNST, M6PR, ANKRD17, C7, UFM1, UBQLN2, BRD7, PHRF1, KGD4, ZBTB1, SCAMP1, TEAD1, PDK4, TNC, HMG20B, BICC1, SORBS3, BEX3, RPS19BP1, NOB1, ZNF638, DDHD2, FKBP1A, TMEM204, CERS4, CEP350, ACTR10, HEATR5B, NCOA3, RPL17, CYP4F11, UBE2Z, PALM3, PACS1, TNFRSF10D, DPM1, DNAJB6, TRAPPC11, ZNF800, TIMP2, ITCH, TJP1, AQP1, MITD1, RPL15, COL16A1, COL1A2, CENATAC, ANKRD50, COX5B, GNG5, CAPZA2, CDC50A, PTMS, RBM4, GYPC, RITA1, SCOC, ETNK1, CCT7, CCL2, ZBTB38, BRIX1, XRCC5, THY1, HSD3B7, CLEC3B, RAB9A, SNTB1, SP3, GNL2, LIME1, PTGDS, ALYREF, PODXL, HAUS3, SRP19, NAA35, CASP3, ESF1, EPS15, MRPS34, RBBP4, ABCA10, BLOC1S6, CNOT2, ABRAXAS2, SLU7, C1orf198, FUCA2, RPS27, RBMS1, SUGT1, SENP5, MAP1LC3B, ITPRID2, STUB1, PAFAH1B1, ZNF846, SRSF1, SLC25A25, PCSK9, TIRAP, UBE2D1, POLK, FASTK, PER3, USP33, POLR2J, GALK1, ARL6IP1, CDH5, POLR2C, RRAS, RAB1A, MRPS22, PUS7, TXNL1, FAM8A1, MFAP4, SEC63, GNAQ, ARPC2, USP12, CHMP5, CAPZA1, ANKRD36B, MTF2, GSN, EIF3C, SYNJ2BP, CIDEB, NOP2, COL14A1, PLXNA1, BTBD1, SLF2, CTNNB1, IL6ST, INHBA, TM2D1, DCAF6, TIMP1, SPIN1, BUB3, CES4A, TMEM181, GSK3B, EFCAB14, C11orf96, ZRANB2, OGT, MVK, APH1A, RGS5, SF1, DCTN6, KIF5B, ITGB3, NDUFA11, CAVIN1, MED21, STT3B, TRAPPC5, FOXK1, USP7, SOS2, CNOT6, SERBP1, TASOR2, PGGT1B, ANKRD12, CD68, JMJD1C, TRA2B, ELMO1, ESD, EIF2A, CAMSAP2, AP2A2, SNRPG, FNDC3B, ZNF277, SETX, EIF5B, CAB39, DDX5, H2BC11, HSPG2, RPRD1A, KLF6, TDG, HNF4A, TBC1D12, CRY1, PCMTD2, H2AC13, ANKRD36, EMC2, HBS1L, PCGF1, SEC14L1, PDGFRB, RIOK1, ELK4, ZNF740, NPC1L1, BTNL9, MAP3K11, IFI35, COX7B, LAMB2, TSLIG3A, AVIL, FUT6, FNIP1, IFRD2, SLC13A5, PAPSS1, MECP2, ADAM10, UHRF2, AP1S1, ZNF189, RPS6KA3, MTREX, STEAP4, ATP6V0E1, CTSL, TMF1, SRP72, CRBN, THUMPD1, ZNF267, ARL5A, TMEM131, PPM1F, SUSD6, PPP1R10, RALGAPB, CYP4A11, UBE2V1, GAPVD1, PABPC1, PPP3CA, WDR26, VMA21, COL5A2, HELZ, APPBP2, MTAP, GABARAPL2, H3C3, JMJD6, TOMM6, USP11, UBXN7, BIRC2, MAP3K20, RGL1, CHRNA4, TRMT10C, LACTB, FBXO28, TBC1D23, ISCU, FBXL3, ADPGK, SPRED1, TXN2, KDSR, MSL3, PRR14L, OAF, PPP2R5A, RASA3, COMMD3, LMNA, GAMT, LOXL2, VMP1, BCLAF1, CRIM1, SAT1, EXOSC3, PIKFYVE, HBA1, MRC1, GALT, LTBP4, RANBP2, PPP3R1, SAA1, IQGAP1, GPAT3, KIF1B, INPP5E, DCAF7, PPIL3, TRIM4, MYORG, TMCO1, LATS2, USP1, NIPSNAP3A, NUP133, KLHL5, TRA2A, ATP6V1A, PIP4K2A, PUM3, TBC1D15, RGS14, SBDS, PSMB3, LONP1, FBXO30, CDHR5, SH3BGRL, PSEN1, PSMG2, FBH1, MFAP3, GGCX, THRSP, SFPQ, NMD3, KARS1, SEC16A, CYSTM1, NRAS, ALDH1B1, ATP5F1C, XIAP, LIN7C, SMS, ICAM3, TERF2, DYNLT1, SLC35E2B, ALDH3A2, RB1, KLF9, BCAP29, CRNKL1, SNRK, EIF3M, USP32, RASAL2, TMOD3, FYTTD1, PRKRA, N4BP1, SNTB2, GJB1, ELK3, DNASE2, STX17, ATP5PD, CNN3, SLC39A6, PPA1, MEA1, STK4, RLIM, CANX, LAMTOR5, ADSS2, DNAJA3, NIPBL, TMEM230, IDUA, ARPC3, ORC2, CHD9, SSB, LDHB, FCGRT, MAPK1IP1L, SKIC3, RAP2C, ZNF561, CFAP97, ANTXR1, BCAT2, TMA7, MYL12A, CINP, FBXO11, LAMB1, EIF2S3, RAB11A, PLEKHO2, ZNF22, PSMA6, ITGAV, ZFAND5, USP15, PSMD11, WAPL, USP8, SDF4, GSPT1, COL1A1, POGLUT1, ANAPC4, LGALS8, SNRPB2, SMPDL3A, TSPAN9, NAA25, SLC16A13, ARCN1, COXFA4, COQ10B, EML4, ZNF106, SNAPC3, MGP, MVD, ITPRIPL2, REXO2, SKIC8, C9orf72, S1PR1, CHCHD1, PTPN3, PBDC1, CTDSP1, DYNLL1, AGGF1, PELI1, ZBED5, SCYL1, NFYB, ANXA5, PLEKHA1, TPP1, MAP3K2, RBM27, NOL11, MKLN1, CBFB, ASAH1, ZNF562, YME1L1, PTPRF, SUB1, SERPINA1, INHBC, NOC3L, IPO5, BAZ1A, DCBLD1, NUFIP2, CLU, HYAL2, SKP1, DMXL1, HNRNPH2, ABCC1, UAP1, CRAT, CHMP3, MTUS1, VCPIP1, PXDN, PTEN, PDCD5, SAR1A, MRC2, UQCRC2, FKBP3, PPP2CA, ITGB1, COL27A1, RYK, EAPP, PLGLB2, SESN1, SLC29A1, H4C8, ASGR1, NUDT21, SMIM15, ATF1, TNFRSF10B

Column: CNR2-6-e1685-s002.xlsx-Table_S6-Unnamed_1
Genes (837): AHCTF1, JAG1, CBLB, HIPK1, NCSTN, RICTOR, PEAK1, CDC42, XRCC5, UTP11, ASAH1, CCNC, GSK3B, NPAT, FYTTD1, RNF13, PRPF38B, VPS35, TAF12, VEZF1, SLAIN2, HNRNPK, SRPX2, USP33, LARP4, NME1, TRIP12, IFI27, MORF4L1, CDC27, GTF3A, BTAF1, NDUFA9, ISCU, COL5A1, ZNF267, STK4, ELF2, EDNRB, PAM, PUM2, RAP1GDS1, ATP6V1A, ZNF706, COL4A1, GPR107, S1PR1, INTS6, PRKCH, FILIP1L, ZC3H11A, EXOSC3, SOS1, JAK1, MAPK1IP1L, FBXO30, ZC3HAV1, TBK1, ANKRD50, SRSF10, FGFR1, PDGFRB, ZFYVE16, ITM2B, MID1, PANK2, GAB2, CTSA, HACD3, TNFRSF21, KIF5B, DNM1L, GOLGA7, GLRX, CHMP3, SERINC3, SKIC8, RANBP9, RBM34, IKBIP, CTSK, C1orf198, BICD2, POMP, GABPA, BLTP3B, MIB1, BRIX1, RASAL2, TMEM43, LIN7C, DCAF16, GLRX3, SERPINB8, NRIP1, TACC1, KLHL5, U2AF1, MTERF4, SLC1A3, TMCO1, ITGA1, PGRMC2, PPHLN1, ABHD13, DUSP11, APOLD1, NCBP2, GSPT1, CASP1, PBDC1, CCDC80, ZNF24, IREB2, CTTNBP2NL, ZMYM5, ATR, NCOA1, SF3B1, DCTN4, PSMA2, MMP2, PALLD, ZNF33B, LAMC1, HLA-A, KCTD9, MFN1, SESN3, ARL17A, CCT3, KRTCAP2, R3HCC1L, KLHL2, KIF2A, PPP3CB, CAPN7, SEH1L, SIAH1, NAPG, ZFP91, MEA1, ASPN, NID1, ETS1, SNRPD3, ZZZ3, USP32, SSBP1, RNF6, SEC11A, MBIP, RBP1, YPEL5, RAB6A, CPSF2, USP11, PJA2, LCOR, MED14, SETX, TCP11L1, ANKRD13C, ABCC5, SUCLA2, AFF4, FCGR2A, ZMPSTE24, DCAF7, BMPR2, FOXP1, ERLEC1, NT5C2, CDC42SE2, ATP11B, INHBA, GNAI3, AFAP1L1, GNL2, WASHC5, FOXO1, MOB1A, ACP1, CDK2, ZNF586, LAPTM4B, UBA2, SYNPO2, PKM, WTAP, DCBLD1, DENND4C, WDR33, MCAM, PPM1B, SAT1, ATM, TMEM50A, ZNF22, PWP1, SH3PXD2B, REST, SEC24B, KDM5B, ETFRF1, ZNF326, ADGRA2, ATF2, PAFAH1B1, SLK, NBN, CDK17, TMEM184C, CBLL1, DYNLL1, PDCD6IP, HEATR1, MAPRE1, ERG, PCMTD1, RNF19B, UBR1, SOCS6, FGL2, PODXL, ADD3, DMXL2, BTBD1, ZRANB1, ADPGK, TUBA1A, PALM2AKAP2, SFXN3, TTC14, SPIN1, ARHGAP10, ZMYM4, PXDN, QSOX1, ZNF644, FTO, GGT5, BBS2, PPP1CB, ASH1L, TNKS2, ATF6, TRAPPC6B, TBCEL, EIF4A1, OSMR, USP53, LTN1, NUDCD1, TMOD3, NIN, EIF2S3, MFSD1, GRSF1, TMEM14B, DENND5A, RB1CC1, IPO7, TPM2, PKDCC, FNTA, FBXW11, PPP1CC, GABARAPL2, ENG, MDH1, PBX1, SPRY1, SMAD5, ITPRIP, ZNF800, DNAJB6, YWHAQ, PTPN2, SMARCAD1, RALB, SAMD8, DESI2, HERC4, RALGAPA1, COL6A2, UBE3A, DDHD2, ZNF708, DENND4A, CUL3, ZNF595, MED28, GTPBP4, PHLDB1, NUFIP2, MYO1D, PDK4, DNAAF9, CHURC1, PELI1, ERP44, FCHO2, ZNF451, KLF3, TRA2B, DKK3, MBNL1, ZNF12, ZNF189, LAMA4, NDUFS4, DYNLT1, GEM, PLK3, ZNF84, KPNA3, PAFAH1B2, TVP23B, PRKD3, SFMBT2, TMEM126B, NR2C2, TPM4, MAP4K3, ZBTB4, PURB, PLPP1, SMNDC1, ZNF544, TSNAX, LSM1, GLS, GM2A, ATP6V1D, MRPL43, UBE2B, DNAJC9, COG5, CRIP2, PPP4R2, AKIRIN1, USP9X, OTUD4, UBE2Z, TCP11L2, F3, STC1, PITHD1, TRIM52, ZBTB38, NDFIP1, TMEM14C, ELN, CHD1, HAPSTR1, SDCBP, SNAPC3, HBP1, RBM7, PSMC6, CCNH, HYAL2, EFEMP1, RABEP1, LRCH1, SAMHD1, TOPORS, MPHOSPH6, MSI2, GOLT1B, ZNF148, SMS, SLFN5, PDCD6, TFPI, UBXN7, RC3H2, TRAPPC8, ADNP, ZNF655, ARMC8, MRPS22, CSNK1G3, CALM2, NDUFA6, NOTCH3, WDR20, LPP, YWHAZ, SRFBP1, CBFB, LYST, PPIA, CAPZA2, RAB11A, ZNF460, RPS6KA3, ESAM, RAB1A, MAP1LC3B, UQCR10, SMC4, EIF2AK2, ATG3, MOB1B, DCAF12, FBXO22, NUP133, CTSB, B2M, RC3H1, DOCK9, AKAP11, AHI1, TRIM22, CDS2, AFTPH, ITFG1, CAVIN2, PPP1R18, IFNGR1, ANTXR1, UQCRB, COL1A2, PNRC2, RB1, B3GALNT2, CAND1, SNX13, SPARC, VAMP3, SLC18B1, SCAF11, DMXL1, OXNAD1, PDLIM1, TMEM263, PAIP2, AKAP13, PSMD6, PURA, CALD1, CCDC66, UBLCP1, DDX3X, CD63, USP47, PMPCB, DPM1, PHF10, LRRFIP1, MSL3, RAB21, ABI1, UFM1, DMTF1, ARRB1, CDC50A, PPM1A, SYS1, STYX, THUMPD1, VCPIP1, HPS3, SUGT1, HSPG2, RWDD1, MDM2, SMARCA5, SRSF3, LANCL1, ELF1, TRAK2, ADAM17, PTPN12, OGT, DR1, WSB1, SLA, HYCC1, FRYL, PTCD3, ATP6V1C1, CHCHD3, CRYZL1, CAP1, TMEM167B, GALNT1, CAVIN1, LBR, PPIL4, OCIAD1, CEP44, PPID, TRIB2, NRP2, ARAP3, LTBP2, GLMP, VIM, PCGF5, ZBTB44, ARFGEF1, BAZ1A, ANKRD36, SPARCL1, HEXA, TAOK1, GYG1, SGK3, PIKFYVE, CCT4, AMD1, FYN, STXBP3, CPEB4, ZDHHC17, API5, ZNF770, ANKRD36B, ZFC3H1, CAB39, VMP1, N4BP2L2, ICE2, HPRT1, DLD, TAX1BP1, CDH5, GTF2E2, KRR1, LUZP1, FBXO11, NUP50, ABCE1, SLC71A1, NAIP, PSMA1, VPS8, SEC22B, RAB8B, OGFOD1, ARFGAP3, MBD2, RAP1B, FAM168B, EIF1, ZKSCAN8, USP48, HLA-DQA2, TOP1, ELP2, ARAP2, NFAT5, NUDT4, DDX52, TBC1D23, MED13, SACM1L, KBTBD2, DNAJC13, NIPBL, HLA-DMA, PLEKHO2, CCSER2, CCPG1, HIPK3, SH3GLB1, HNRNPD, RIF1, ZNF397, RBPMS, UBE2D1, DAB2, RRN3, YAP1, LGALS8, SP3, LSM14A, CCNDBP1, GDI2, SLU7, ALG13, SBDS, PDGFC, SEC24A, RBMS1, ZNF562, ZNF141, HIKESHI, DGKH, VCL, ANKIB1, PCNX4, PAPOLA, DDX42, CHST15, UHRF2, NCBP1, ABCC1, SAV1, SP1, MYOF, EIF2A, VPS13B, RCC2, PLXDC2, ANXA1, HNRNPDL, TIMP2, STMN1, PTPRB, CSGALNACT2, TLK2, RBX1, PRPF39, FMNL3, PARVA, SPTLC1, RPS6KB1, HBS1L, ARIH1, CNOT1, PHC3, RIMKLB, GPHRA, NFE2L2, HNRNPA2B1, TBL1XR1, SMG1, RAPGEF6, CTNNA1, BRWD1, NF1, TRNT1, TANK, HSBP1, CNIH4, PPA2, WASHC4, PRELID3B, ZNF292, SLC35F5, MSL2, YWHAE, SRSF1, CASD1, PDE4B, SMAD4, PACS1, FXYD6, MLH3, ERBIN, PIGT, C18orf32, MFF, RHOT1, NAAA, TRA2A, COPB2, PRDM2, CYLD, PTEN, RALGAPB, CCNT2, TSG101, EFNB2, MBTD1, THADA, HAT1, NUP160, TNFRSF10D, WDR44, PPP2R5C, SENP5, RPRD1A, SIKE1, SRI, COX6C, FHIP2A, EIF3H, LRPPRC, KALRN, PRRC2C, UQCRC2, TIPRL, C5orf15, AKR1B1, USP3, ETF1, PPP3CA, TCF12, EPC2, VPS36, CNOT2, ADAM19, RBM27, BTNL9, KCTD10, ADAM9, MGA, DNAJC8, IVNS1ABP, ZFAND1, LMBR1, PDS5B, EPS15, CBX3, TPP1, PDGFRA, CDK7, CFAP97, TIMM23, TERF2IP, KIDINS220, CRISPLD2, CNOT7, BCLAF1, SEC63, SLC38A2, ANKRD10, PIP4K2A, RAB10, RCN2, SERINC1, CLK4, POGLUT1, STAG2, ZNF512, MYL12B, CDC42SE1, DHX40, TEAD1, LAMB1, REXO2, MSR1, KPNA2, UGGT2, FHL1, RBPJ, GNAQ, TWF1, PCMTD2, ZNF506, HLA-B, PLEKHG2, COL1A1, HEYL, DIS3, ZNF207, CPNE3, EFCAB14, VCAN, YPEL3, PIN4, HSPA4, G3BP2, EXOC8, SDAD1, RBMS3, SCOC, NCOA7, NOC3L, NPM1, FLT1, HNRNPH1, DOCK8, ARHGAP31, WDR48, MAPK6, SRP14, CDC40, MARCKSL1, GNA13, FKBP9, SNRK, PTMA, STEAP4, TAGLN2, ACAP2, SEC23IP, SYF2, C7, RNF146, SLC12A2, SLC11A2, DPYSL2, DUSP5, TIAL1, UBE2W, EIF3I, PRP4K, APIP, FMR1, STX7, NIFK, PSIP1, TRAPPC1, MBNL2, CRYBG3, EMC4, FSTL1, RASA1, YBX3, GPNMB, PHF20L1, AUH, PGM2, TIA1, TUBB6, CLIC4, SLC30A5, NBEAL1, ZNF106, FAM8A1, ARL8B, KPNA4, YY1, RBM17, COPS2, PLEKHA1, ITPKB, PRMT2, COQ10B, COL16A1, TMX3, ZHX1, NOB1, TXNL1, JAK2, SNAP23, QKI, ZBTB11, ROBO4, FBLN1, ARF3

Column: CNR2-6-e1685-s002.xlsx-Table_S6-Unnamed_10
Genes (76): CDC34, SREBF1, DHRS4L2, SCARB1, ACACB, PLGLB2, SLC26A1, AKR1D1, OGFR, SNTB1, OAF, C6orf136, ITIH1, MKNK2, MGAT4B, MMAB, CACFD1, BDH1, DECR2, ITPK1, SLC20A2, GBA3, SLC28A1, SYT7, NR2F6, TADA3, ARAF, SLC22A7, PIPOX, THRSP, STUB1, SHMT1, GSTA2, LIPG, STARD5, SYVN1, PRKCE, ATP6V0E2, CMTM8, ALDH1L1, EI24, RTKN, PPP1R16A, TCEA3, PINK1, VAV2, IGF1, AKT1, CARHSP1, DNAJA3, PEX26, DEXI, VEGFA, ANKRD18A, SLC13A3, PEX5, SGK2, PTGR1, NHERF2, COL27A1, FAM184A, ACADS, AMT, CCDC22, RAD9A, C19orf12, SLC25A20, OCEL1, FADS2, ERGIC3, LY6E, KCNK5, ALDH1B1, DHRS4, CALM3, TPST2

Column: CNR2-6-e1685-s002.xlsx-Table_S7-Unnamed_1
Genes (694): TMEM123, LIMS1, MRC2, FXYD2, BEX1, HIPK3, SACK1A, AKTIP, MARCKS, HTRA1, DNAJA1, PAEP, NAV2, TAF13, CSGALNACT2, SUMO1, BGN, COL3A1, LRRC32, NUFIP2, INHBA, EIF3H, GSPT1, KCNB1, CYP19A1, SOCS3, CDKN1A, ATP1B3, PABPC1, SLC16A14, FBN1, MCAM, CCNG1, GPNMB, VEGFD, CTBP2, TXNL1, LPCAT1, STRAP, GABARAPL1, BTG2, JADE1, ATP2B4, BNIP3L, ZC3H14, DYNLT3, HEYL, PPP1R18, MBNL2, KIF5B, CBX3, HLA-E, USP9X, EIF2S1, FNDC3A, EMC4, SP100, ZNF22, SRSF6, PILRB, HNRNPDL, FSTL1, FCER1G, CDYL2, MAPRE1, DHX9, COL6A3, COTL1, ABHD17B, RBMX, MYL9, RDX, FKBP1A, POLR2C, TMEM45A, ZEB1, RWDD1, CHMP1B, PNRC1, RDH10, CRCP, IRF4, EIF4A1, SPTSSA, ITGAX, CTSL, FMNL2, PDLIM1, MAP4K4, AFAP1L1, SMS, ARHGDIB, SUMO2, TIE1, IL33, ALDH1A3, FMNL1, HNRNPF, SOWAHC, RGCC, ADAMTS9, ILF2, CCL14, SPAG9, HLA-DRA, GOLPH3, SLC6A6, GREM2, SESN1, EIF1B, NOCT, RAB11A, SLC4A7, CTH, BZW1, WAC, MORF4L1, DNAJB1, ERG, SFMBT2, IL6ST, IFITM2, CEP170, PNP, RPL32, PRKAR1A, BTG1, EIF5, SAR1A, CFL2, APOLD1, ANXA1, ABLIM2, DNAJA2, SRP14, ADAMTS1, ALDH1A2, ADAMTS4, P4HA1, ADAM9, DUSP1, DLD, SRGN, MAP3K5, CTNNAL1, PNPLA8, REXO2, GAREM1, TPM3, MAP1LC3B, DOCK9, UBD, RAP1B, SCOC, SNRPN, RPS27L, PTER, PALM2AKAP2, SMIM15, SAT1, FOSL2, CHP1, DNAJB6, CPE, RTN4, RAB7A, CUL4B, CPLX2, TPM4, LAPTM4A, PPM1B, OPN3, EFNB2, USP15, TIMP3, SULF1, MID1, FLNA, PFKFB3, PRODH, ADAM12, PAPOLA, PRMT1, C18orf32, PFKM, PDE3A, COL4A1, C1QBP, UBA2, CAMSAP2, MYC, COL12A1, RBMS1, BACH1, DCN, TIMP2, COL4A2, PITPNB, GIMAP4, ARPC2, YPEL5, TOP1, CALCA, NPY1R, PDCD5, FST, CAPZA1, NOLC1, MSR1, RPL37, HSPA4, UTP4, SLC1A2, BTF3, MS4A6A, CCL4, SLC22A17, WWTR1, GTF2IRD1, SERINC3, SLC26A3, RSL1D1, BTBD1, GJA1, THBS1, ACBD3, CYBA, CNOT7, ZFAND5, SAMHD1, PCGF5, CLSTN1, DUSP16, FXYD5, FZD8, ABCC1, NACA, EIF3J, DDX3X, SLC2A3, ACTR2, LAPTM5, RBM3, MAT2B, EIF1, TUBB6, PTPN14, PDK4, SET, OPHN1, POMP, PCM1, SH3BGRL3, HSPA9, MYL12A, EIF3E, LEPR, FOXP1, FGB, SRP19, SOD2, ELL2, CLDN5, IER3, AQP1, ARF4, CD93, SBDS, GSPT2, COL1A2, WBP2, CHCHD2, AGFG1, AKIRIN1, MARCKSL1, BCCIP, MATR3, TPM2, BORCS7, HNRNPK, STK10, GLDN, GGT5, SMARCA1, RAN, CRK, ADAM10, HNRNPD, FKBP5, CAVIN2, ITM2B, CTNNA1, LOXL2, SPRY1, TC2N, G6PC1, VIM, PSMA2, MTMR7, IPO7, CXCL12, RAB10, SKP1, SEC14L1, OST4, PIGA, ITGB1, PHC2, S1PR1, HLA-DPA1, SMAD2, LIMCH1, YBX1, UPP2, CPD, GOLM1, PTPRE, PSMD12, SEC22B, VDAC2, DAD1, NRP1, MTHFD2L, CTNNB1, CDV3, SULF2, RPL23A, JMJD6, IL6, ELK4, MT2A, EID1, C7, ABCC9, C1QL1, ARPP21, PCNP, PPP3R1, TAGLN2, MRPL33, RAB5A, B2M, WASHC2A, LDB2, CAPNS1, HIF1A, TMOD1, UBE2D2, ATP6V1G1, NOP2, DLL1, ARRDC3, KALRN, CD164, ARHGEF17, RPL36A, MXRA7, CTSB, VAT1, CSNK1A1, GCH1, ARHGEF12, NRP2, EPB41L2, FOSB, SMURF1, LAMB1, WDR43, ACP1, PLVAP, ARL5B, THBS2, CAPN2, RASA3, DUSP5, EVA1C, COL6A2, HBP1, MUC13, DYNLL1, TANC2, SLC7A2, COQ10B, RUNX1, NFATC2, SMTN, HPGD, SH3BGRL, RPGR, F2RL3, CD34, CAPZA2, HIGD1A, FXYD6, GABRB3, CDH11, KLHL15, TMED3, PDE4D, GNB5, NPM1, TCF4, LDHB, BACE2, RPL34, POLR2K, CRISPLD2, SF3B6, NAP1L1, ETF1, ETFRF1, BASP1, SHC1, FGFR1, HSPB6, PPP1CB, CNBP, RAB1A, PRDX6, BLVRA, IMP3, CDH5, CCT3, HSPA4L, CLIC1, SERINC1, KLHL5, YWHAG, PLS3, PSMA1, KPNA2, SERBP1, RB1CC1, PGK1, PAK3, PHF3, ADD3, ABLIM1, LAMC1, PCSK1, MORF4L2, PTP4A1, ATP6AP2, EPB41L1, TWF1, IGFBP3, URB1, RALB, ACTR3, CHSY1, MTPN, ETS1, WTAP, DLC1, VAPA, AFF4, GLRX, STEAP4, EDNRB, TNRC6C, DSTN, ATP1B1, CD74, PHLDA1, COL1A1, MCL1, SPARCL1, PRSS23, PIEZO2, ABCG1, DLL4, UBE2D3, CBLB, MOB1A, PPP2CA, AS3MT, SRSF1, AKAP13, CD46, CLIC4, GPRIN3, LIFR, YWHAQ, ATP2B1, SDE2, HNRNPH2, HNRNPAB, RHOU, PEA15, DDX21, RIDA, TOMM20, TRIO, GLCE, VCAN, RCN2, IGFBP5, GLS, GFPT2, MRAS, EIF3M, YWHAE, IQGAP1, LMCD1, SEC24A, SLC11A1, NME1, CFHR1, CD44, CNN3, CBLL1, PPA2, RHOA, TNPO1, PKM, EPB41L4B, RBP1, SAP18, GOT1, PALLD, ZNF24, COL15A1, GRK5, UBE2V2, LGMN, FAM167A, PBX1, GTPBP4, ARPC3, TMEM245, CXCL8, CYCS, WDR26, PLSCR1, PHF10, CAV1, RALGDS, GNA13, BBS2, NDUFS4, GNG12, SLC7A1, STC1, OTUD4, FOXQ1, AGA, DPYSL2, EFEMP1, SWAP70, UGCG, ELK3, AMD1, CCDC80, RAI14, TFPI, SPARC, ZEB2, PSMB5, CHST8, PTPN1, THY1, MYL12B, FLT1, PTP4A2, NAMPT, RND3, PSMD8, YWHAZ, CORO1C, TP53I11, MAP1B, NRBF2, CATSPERB, CAP1, DUSP6, EMP1, PPA1, VMP1, DAB2, UQCRC2, PLK2, GALNT1, CXCL16, ASAP1, SUB1, TNFRSF1B, GNG10, AKAP12, PHLDB1, RAD21, PBDC1, PEAK1, FTO, TEAD1, ADGRF5, ESAM, CCT2, C1QA, CREB3L1, GHITM, SNRK, GLIS3, SMARCA5, PLEKHH1, ARG2, LAMA4, GABARAPL2, DOCK5, GNAS, HMGA1, PPP3CA, GNG11, RCN1, TVP23B, RAB6A, NUCLEOLIN, RPS23, ZBTB38, GRPEL2, PPARGC1A, PPIA, TAF1D, PLA2G4A, HSPG2, SIPA1L2, ZHX1, SRP9, USP54, NOTCH4, TMOD3, GDI2, MYOF, BZW2, TBL1XR1, ULK4, CSGALNACT1, MSN, FAT1, LYSMD3, S100A10, ASPN, KIF5C, DIO2, PAIP2, ABCE1, RASD1, CSNK2A2, SSBP1, PAFAH1B2, PPP2R1B, TERF2IP, COPS2, IFI27, PTPN12, NPTX2, RABGGTB, ZFYVE16, IVNS1ABP, YWHAB, CREG1, CAVIN1, CDC42, LARP4, CCDC102B, PTMA, FOS, EIF3I, BLOC1S6, RGS9, TCEAL9, ODF2L, SERHL2, HNRNPC, MRPL51, ZNF207, CCDC88C, BTNL9, VASH1, RPL14, PXDN, DKC1, SOCS2, CHST15, PODXL, SGK1, YES1, ARID5B, LMNA, SASH1, OSMR, FILIP1L, MTHFD1L, LXN, KYNU
